Gene lists read by software from the paper's tables and supplementary files (Rummagene). Names were converted to human gene symbols, whatever the organism studied; row order is not kept.

Genes (10): MMP1, MMP10, MMP11, MMP12, MMP14, MMP2, MMP28, MMP3, MMP7, MMP9
Column: 41598_2023_Article_44506.nxml--Gene
Caption: of MMPs, we carried out Cox proportional hazard regression on the expression profiles of **1**  Univariate and multivariate analyses for overall survival of 10 differentially expressed MMPs in TCGA-PAAD cohortHazard ratioMMP1MMP2MMP3MMP7MMP9MMP10MMP11MMP12MMP14MMP28

Genes (5): MMP1, MMP11, MMP14, MMP28, MMP3
Column: 41598_2023_44506_MOESM1_ESM.docx-1-Table_S2_The_corrections_of_5_prognosis-related_MMPs_and_tumor_stage_lymph_node_metastasis_and_tumor_grade
Caption: for the strategies and methods used in this study was shown in supplementary Fig. **S1**  Supplementary Information

Paper: PMC10567842
